Paper: PMC11999841
Source: Rummagene, which extracts columns of genes from supplementary tables. Genes are given as human symbols even where the study used another organism, and not in the table's order.

Column: Supplementaryfile5.docx-0-
Genes (7): KRT1 KRT10 KRT3 KRT4 KRT5 KRT7 KRT9
